Paper: PMC11655835
Gene lists read by software from the paper's tables and supplementary files (Rummagene). Names were converted to human gene symbols, whatever the organism studied; row order is not kept.

Column: 41408_2024_1173_MOESM1_ESM.pdf-4-Gene; 41408_2024_1173_MOESM1_ESM.pdf-4-Ensembel_ID
Genes (38): ARL4C, BTG2, CD4, DUSP6, EGR1, FCGR2A, FCGR2B, FCGR3A, FOS, GAS7, HIF1A, HLA-DPA1, HLA-DQB1, HLA-DRA, HLA-DRB5, HSPA6, IER2, IER3, IL10RA, JAML, JUNB, LPAR6, MEF2C, MS4A7, NCF4, NISCH, NRG1, PLEKHO1, RCBTB2, RNASE1, RNASE6, SLC43A2, STAB1, THBS1, TIMP1, TXNIP, ZFP36L1, ZFP36L2

Column: 41408_2024_1173_MOESM1_ESM.pdf-5-PILRA
Genes (43): ABTB1, AHR, ANPEP, ARHGAP4, BTG1, CARD16, CD74, CD86, CTTNBP2, DMXL2, FGL2, FPR3, FUCA1, FXYD5, GPR82, HBEGF, HCLS1, HLA-A, HLA-DQA1, HLA-E, HLA-F, IL13RA1, ITM2B, LILRB1, LILRB2, MAF, MAP3K3, MPEG1, MS4A14, NCKAP1L, NFXL1, OLFML2B, PNISR, PNRC1, QKI, RESF1, SPI1, SRRM2, TGFBI, TGFBR2, TNFRSF1B, TYROBP, VSIR

Column: 41408_2024_1173_MOESM1_ESM.pdf-5-ENSG00000085514
Genes (43): ABTB1, AHR, ANPEP, ARHGAP4, BTG1, CARD16, CD74, CD86, CTTNBP2, DMXL2, FGL2, FPR3, FUCA1, FXYD5, GPR82, HBEGF, HCLS1, HLA-A, HLA-DQA2, HLA-E, HLA-F, IL13RA1, ITM2B, LILRB1, LILRB2, MAF, MAP3K3, MPEG1, MS4A14, NCKAP1L, NFXL1, OLFML2B, PNISR, PNRC1, QKI, RESF1, SPI1, SRRM2, TGFBI, TGFBR2, TNFRSF1B, TYROBP, VSIR

Column: 41408_2024_1173_MOESM1_ESM.pdf-6-CSF1R; 41408_2024_1173_MOESM1_ESM.pdf-6-ENSG00000182578
Genes (25): AIF1, B2M, C1orf162, CALM2, COTL1, CST3, CYBA, DDX5, FCN1, FYB1, GAPT, GNAI2, GPRIN3, H3-3A, HLA-B, HLA-C, HS3ST1, MARCKS, SAMHD1, SAT1, SLC7A8, TCIRG1, TNNT1, TPT1, TYMP

Column: 41408_2024_1173_MOESM1_ESM.pdf-7-Gene
Genes (39): ACP5, ALOX5AP, APOC1, AZU1, CAPG, CD52, CD9, CES1, CLEC11A, CRIP1, CSTB, CTSD, DEFA3, FABP5, FBP1, GPNMB, HSPB1, LGALS3, MCEMP1, MGLL, MGST1, MGST3, MPO, MT-ND6, NDUFB9, NFE2, NME2, OTOA, PLAC8, RETN, RPLP0, RPLP1, RPS26, S100A10, S100A8, STMN1, TXN, VAT1, VIM

Column: 41408_2024_1173_MOESM1_ESM.pdf-7-Ensembel_ID
Genes (38): ACP5, ALOX5AP, APOC1, AZU1, CAPG, CD52, CD9, CES1, CLEC11A, CRIP1, CSTB, CTSD, DEFA3, FABP5, FBP1, GPNMB, HSPB1, LGALS3, MCEMP1, MGLL, MGST1, MGST3, MPO, NDUFB9, NFE2, NME2, OTOA, PLAC8, RETN, RPLP0, RPLP1, RPS26, S100A10, S100A8, STMN1, TXN, VAT1, VIM

Column: 41408_2024_1173_MOESM1_ESM.pdf-8-RPL37A
Genes (43): ANXA6, ATP5MC2, ATP5ME, ATP5MF, CDK6, COX8A, CTSA, DBI, EIF5A, EMP1, ENO1, ESYT1, FAH, FLNA, GLO1, ID2, MIF, MT-ND5, MYADM, NDUFB7, NLRP12, NME1, OLR1, PPDPF, PPT1, PRDX2, RIPOR2, RNASE2, RPL21, RPL35, RPL36A, RPL39, RPS12, RPS15, RPS29, RPS8, RPSA, RUNX1, S100A4, SMDT1, SPN, TSPO, UBE2J1

Column: 41408_2024_1173_MOESM1_ESM.pdf-8-ENSG00000197756
Genes (42): ANXA6, ATP5MC2, ATP5ME, ATP5MF, CDK6, COX8A, CTSA, DBI, EIF5A, EMP1, ENO1, ESYT1, FAH, FLNA, GLO1, ID2, MIF, MYADM, NDUFB7, NLRP12, NME1, OLR1, PPDPF, PPT1, PRDX2, RIPOR2, RNASE2, RPL21, RPL35, RPL36A, RPL39, RPS12, RPS15, RPS29, RPS8, RPSA, RUNX1, S100A4, SMDT1, SPN, TSPO, UBE2J1

Column: 41408_2024_1173_MOESM1_ESM.pdf-9-RPS28
Genes (7): G6PC3, GGCT, MGST2, MT-ND4L, PDLIM7, RPL41, TMSB10

Column: 41408_2024_1173_MOESM1_ESM.pdf-9-ENSG00000233927
Genes (6): G6PC3, GGCT, MGST2, PDLIM7, RPL41, TMSB10

Column: 41408_2024_1173_MOESM1_ESM.pdf-10-Gene; 41408_2024_1173_MOESM1_ESM.pdf-10-Ensembel_ID
Genes (37): AKAP12, ALOX5AP, ASPM, AZU1, CENPF, CLC, CPA3, CRIP1, CXCR4, GATA2, H1-5, H4C3, HDC, HMGB2, IFITM2, LDHB, LTC4S, MKI67, MPO, MS4A2, MS4A3, NFE2, NUSAP1, PRG2, PRSS57, PRTN3, RPS3, RPSA, SERPINB1, SLC40A1, SPN, STMN1, TOP2A, TPSAB1, TPX2, TUBB, UBE2C

Column: 41408_2024_1173_MOESM1_ESM.pdf-11-SELL; 41408_2024_1173_MOESM1_ESM.pdf-11-ENSG00000188404
Genes (41): ANP32B, ATP2A3, CENPE, CKAP2, CLEC11A, CLU, EEF1B2, EEF1G, ELANE, EXD3, FCER1A, HMGB1, HMGN1, HSH2D, LMNB1, NKG7, NUCB2, PCLAF, PLAC8, PTTG1, RFLNB, RIPOR2, RNASE2, RPL11, RPL36A, RPL37A, RPL7A, RPLP0, RPLP1, RPS12, RPS18, RPS21, RPS3A, RPS4X, RPS6, RPS8, RRM2, RUNX1, SMC4, SOX4, TRIM58

Column: 41408_2024_1173_MOESM1_ESM.pdf-12-CENPU; 41408_2024_1173_MOESM1_ESM.pdf-12-ENSG00000151725
Genes (42): ANKRD36, ATAD2, AURKB, BIRC5, C21orf58, CDK6, CKS1B, CLSPN, CTSG, DUT, FAM111A, FRY, GMCL1, GTSE1, GYPC, HMMR, HNRNPA1, IL2RG, ITM2C, KNL1, MIS18BP1, P2RY8, PDCD4, PLP2, PRDX2, RAB37, RBBP7, RCSD1, RPL32, RPL34, RPL37, RPL39, RPL7, RPL9, RPS14, RPS23, RPS24, RPS7, SMC2, TAGLN2, TMPO, TROAP

Column: 41408_2024_1173_MOESM1_ESM.pdf-13-H3C2; 41408_2024_1173_MOESM1_ESM.pdf-13-ENSG00000286522
Genes (41): ARHGAP11A, ATP6V0A2, C12orf57, CAMLG, CCND2, CDK1, CHST12, CST7, DCK, EIF3E, FANCI, GPSM2, HELLS, HJURP, ITM2A, MAN1A1, MCM7, MED13L, MYB, MZT2B, NASP, NCAPD2, NCAPG, PRC1, PRKACB, RAD21, RPL18, RPL19, RPL21, RPL24, RPL35A, RPS13, RPS15, RPS29, SGO1, SH2D3C, SHCBP1, SMIM24, SPTBN1, STX17, TYMS

Column: 41408_2024_1173_MOESM1_ESM.pdf-14-RPL22
Genes (41): ACAP1, ANKRD28, ANLN, ASF1B, BRCA1, CCNG1, CD59, CDKN3, CENPM, CEP43, CKS2, CTSW, DHFR, DLGAP5, DTYMK, FEN1, FOXM1, GSE1, H2AC6, H2AX, HOXA9, HSD17B11, KIT, MT2A, PLAAT4, PLK1, PTGDR, RPL36, SEPTIN1, SGO2, SLC39A3, SPAG5, TFDP2, TK1, TMED3, TSTD1, UBAP2, UBE2S, VPS13A, VRK1, ZNF521

Column: 41408_2024_1173_MOESM1_ESM.pdf-14-ENSG00000116251
Genes (40): ACAP1, ANKRD28, ANLN, ASF1B, BRCA1, CCNG1, CD59, CDKN3, CENPM, CEP43, CKS2, CTSW, DHFR, DLGAP5, DTYMK, FEN1, FOXM1, GSE1, H2AC6, H2AX, HOXA9, HSD17B11, KIT, MT2A, PLAAT4, PLK1, RPL36, SEPTIN1, SGO2, SLC39A3, SPAG5, TFDP2, TK1, TMED3, TSTD1, UBAP2, UBE2S, VPS13A, VRK1, ZNF521

Column: 41408_2024_1173_MOESM1_ESM.pdf-15-TACC3; 41408_2024_1173_MOESM1_ESM.pdf-15-ENSG00000013810
Genes (34): ANP32E, BRCA2, BZW2, C18orf21, CCNA2, CDC20, CKAP5, CPAP, DYNC2I2, ELOVL5, EZH2, H1-2, HAUS4, HMGB3, IGFBP7, IMPDH2, INCENP, KDM5B, LMAN1, MPHOSPH9, NOB1, NSD2, PTMA, PXMP2, RAB44, RFC3, SEPTIN6, SF3A2, SMARCAD1, SMIM3, ST8SIA6, SVIP, TESPA1, UHRF1

Column: 41408_2024_1173_MOESM1_ESM.pdf-16-A; 41408_2024_1173_MOESM1_ESM.pdf-16-Ensemble_ID
Genes (39): ADAP2, AIF1, CAPZB, CCL2, CD14, CD163, CD68, CSF1R, CTSB, CYBB, DAB2, ENG, FCER1G, FCGR3A, FCGRT, FOS, FPR3, FTH1, FTL, FUCA1, HIF1A, IER3, IFI30, LPAR6, MAFB, MARCKS, MS4A7, NCF4, RGL1, RNASE1, SAMHD1, SEMA6B, SLC43A2, STAB1, TGFBI, THBS1, TIMP1, TYROBP, ZFP36L1

Column: 41408_2024_1173_MOESM1_ESM.pdf-17-NPC2; 41408_2024_1173_MOESM1_ESM.pdf-17-ENSG00000119655
Genes (42): ANPEP, ANXA5, AP2S1, C1orf162, C5AR1, CAMK1, COTL1, CTSD, CTSS, CTSZ, CYP1B1, DOK2, DUSP6, EPB41L3, FCGR2A, GAS7, GRB2, HCK, HCLS1, HMOX1, IL10RA, KCTD12, LILRB1, LILRB2, LILRB3, LRP1, MAF, MPEG1, NPL, PLEC, POLR2L, PSAP, RAB31, RCBTB2, S100A11, SAT1, SH3BGRL3, SNX6, TCIRG1, TNFRSF1B, TYMP, ZEB2

Column: 41408_2024_1173_MOESM1_ESM.pdf-18-CST3; 41408_2024_1173_MOESM1_ESM.pdf-18-ENSG00000101439
Genes (16): ANXA2, ARPC3, ARRB2, ATP5F1E, CALM1, CFL1, FCN1, LAPTM5, LST1, PFDN5, PFN1, PKM, PTPRE, S100A4, S100A6, SERF2
